Paper: PMC9240074
Source: Rummagene, which extracts columns of genes from supplementary tables. Genes are given as human symbols even where the study used another organism, and not in the table's order.

Column: 41598_2022_Article_15056.nxml--Component
Caption: As shown in Table **6**  Cumulative variance of the principal componentsC1C2C3C4C5C6C7C8
Genes (6): C2, C3, C4A, C5, C6, C7
